Paper: PMC7029740
Gene lists read by software from the paper's tables and supplementary files (Rummagene). Names were converted to human gene symbols, whatever the organism studied; row order is not kept.

Column: Table_3.docx-0-Gene_Protein_alphabetical_order
Caption: 2; details on the biological function and role in carcinogenesis can be found in **Supplementary Table S3**  Click here for additional data file
Genes (17): DAPK1, REG3A, MUC5AC, CD209, THBS1, CDH1, EGFR, PTGS2, GRIN2B, PIM1, CALCA, CRABP1, BCL2, CCL18, CXCL13, LCN2, SLC5A8

Column: fmicb-11-00090.nxml--Biomarker
Caption: Thirty-seven studies from 14 different countries were finally selected, involving children and adolescents from **3**  Biomarkers hypermethylated in H. pylori infected children in at least one study included in this reviewCALCACDH1CRABP1DAPK1GATA-4GATA-5GRIN2BTHBS1TIMP3TWIST1
Genes (8): THBS1, TWIST1, CRABP1, CALCA, GRIN2B, DAPK1, TIMP3, CDH1
